Source: Rummagene, which extracts columns of genes from supplementary tables. Genes are given as human symbols even where the study used another organism, and not in the table's order.

Genes (43): ACKR3, ADH1C, AHNAK, ANPEP, APOLD1, AREG, BIRC5, CCDC68, CCL20, CDK6, CFB, CITED2, CKS2, CLDN1, CLDN2, CXCL1, CXCL10, CXCL16, CXCL2, CXCL3, GNG12, GNG4, GRK3, GSTA1, HMOX1, HSD17B2, ICAM1, ID2, IL1RN, IL6, IL6ST, IRS1, ITGA2, KLF4, KLF6, KRT7, LCN2, LDLR, PGCKA1, THBS1, TLR3, TNFSF15, TPBG
Column: pone.0319028.s015.docx-0-S8_Table_aLog2FC_values_of_cDEGS_in_T2D_HCC_and_CRC

Genes (42): CXCL5, CXCL6, CXCL8, CXCL9, CYP3A4, CYP3A5, DEFB1, DUSP10, DUSP4, DUSP5, EDNRB, ETS2, EXPH5, EZR, GDF15, GIPC2, GK, MCL1, MGLL, MMP9, MT1M, MYC, NEDD9, NR5A2, PIGR, PMAIP1, POU2AF1, PRRG4, PSD3, PTP4A1, RAB27A, RRM2, SLAMF7, SLC1A1, SLC25A37, SLC41A2, SLC4A4, SPP1, STS, TGFA, UGT2A3, UGT2B15
Column: pone.0319028.s015.docx-0-S8_Table_aLog2FC_values_of_cDEGS_in_T2D_HCC_and_CRC_4

Genes (6): CXCL1, IL6, MMP9, MYC, SPP1, THBS1
Column: pone.0319028.s016.docx-0-S9_Table_List_of_cGBs_from_PPI_network_based_on_different_topological_measures_1

Genes (26): ALB, ATF3, AURKA, BUB1, C3AR1, CCNB1, CCNB2, CDC20, CDK1, CXCL1, CXCL12, EGF, HHEX, IL6, KCNJ1, LUM, MAD2L1, MYC, PRC1, PTPN1, PYY, RFC4, RRM2, SST, TIMP1, TOP2A
Column: pone.0319028.s020.docx-0-S13_Table_Docking_binding_affinity_scores_kcal_mol_between_the_published_target_genes_proteins_receptors_and_the_top_7_proposed_drugs_1

Paper: PMC11932495
